Paper: PMC13592696 (part 3 of 9)
Source: Rummagene, which extracts columns of genes from supplementary tables. Genes are given as human symbols even where the study used another organism, and not in the table's order.

Column: pntd.0014593.s004.xlsx-OROV1_0_1_UP-Unnamed_0
Genes (2272): RAD1, RPL27, BEX2, CIRBP, MTFR2, TYW2, TSC22D2, C2orf92, DNAJB11, LAYN, FBXO36, HJURP, PYCR1, RPL3, ZNF668, GOLGA8N, TBC1D17, DOCK4, DDIAS, CACNB2, HK2, ANP32B, ZYX, BICDL1, POLR2A, SHANK2, SALL4, LARP7, RFTN2, ZSWIM8, SLC25A33, CLTCL1, CLIC1, STC2, BMPR2, ACVR2B, SPOCD1, CHRM3, ZC2HC1C, TRIP10, YPEL5, ZNF227, DELE1, RPS2, DNAJC25, ASMTL, SLBP, ELK4, RPAP2, HAVCR1, SIAH1, LTAP1, NRF1, MAN2C1, IPO7, FSTL3, ZNRF1, LMBRD2, OTX1, MYCBP2, SNAPC4, MACO1, PIK3R3, SAMD8, NAB2, CASP8, SSTR2, FBXW8, CLASP1, S1PR2, KIAA1143, MED10, ARMH1, ADAM23, KIF20A, P2RY6, GPT2, RFK, SCN8A, CCNA2, BLNK, SIPA1L1, IARS1, KHNYN, CCR7, SEH1L, N4BP3, FBRS, RWDD2B, LGSN, NAIP, TRIM22, CLUL1, RFWD3, GALNT11, CBX1, POMT1, MED22, H3C14, SLC38A12, ZNF230, DNHD1, HDAC4, CHRNA10, KIAA1958, TMEM167B, SRSF2, PGAP6, DYNC1LI2, MPND, ANO8, LSMEM1, DCAF1, RECQL4, PHF3, ING3, INTU, CGN, HAX1, ACACB, RPL18A, GATA6, PLCXD1, EIF2S2, EFNB1, RPS6KL1, JMJD6, SGK2, RPL37A, SNX12, RNF31, INF2, PHLDB1, MED17, GOLGA8A, NEXN, EXPH5, HSD17B11, SCRIB, CDC5L, QSOX2, MGRN1, BICD1, CYB561D1, CARF, IVNS1ABP, ATOSB, ASS1, RGS14, PNPLA7, FMNL2, GRSF1, PPP1R12C, MRPL44, HFE, SRSF3, LRRC3, BTLA, NDRG1, ARL16, ZFP42, NR1D2, CDC42BPA, RHOU, PCDHGC5, ATF4, LSM14A, CYB5D2, AP3B2, ABCC6, KATNIP, TRIML1, ZBTB7B, NPEPPS, PRKDC, CNTRL, H3C15, PCNP, MDC1, LDLR, RPSA, CORO2A, DNAH17, PTPN23, SETD1B, PCDHGC3, NPIPA1, SLU7, LMNB1, PPP6R2, EPHB3, ABCA7, PCK2, CCDC62, GNL3L, HSH2D, RRS1, TMEM144, PGP, PAQR8, INAVA, KRABD5, IMPG2, EP400, BCAT2, LSS, ATP13A3, MON1B, CMIP, SP100, TRIO, NUP62, FNBP1L, FLCN, RABGGTB, OAS1, TMEM120B, CORO6, RPL36A, POGK, SAXO4, STARD9, LEAP2, BMP8A, TMEM125, TDG, UBE2C, SREBF1, TTN, MORN3, LIG4, H4C14, PIM1, RNF32, PTPMT1, CCNG1, RGPD1, BEX4, ATG16L2, HILPDA, ANKMY2, ERF, COL7A1, NLRC4, SDK2, OPA3, LRRN4, PRMT2, EIF4B, HGSNAT, PSEN2, SMG1, LRWD1, ZFP91, FRMD5, HOMER2, RGS16, ARK2N, SLC38A2, FAM13B, EPHX3, RALGPS1, USP45, TLE3, GPR83, TMEM60, ISCA1, FUT4, SERTAD3, NUP210, MSS51, RAP2C, UCK2, ACTC1, KCTD13, TMCO6, RBM12B, SZT2, ZDHHC11, MTHFD2, HYPK, RAB11FIP4, PRSS53, CEBPG, ENSA, PCYOX1L, WDR48, MPRIP, PIF1, SLC9A3, TCP11L2, MCM8, PKP4, SRGAP2, PRICKLE3, SLC1A4, ZBTB14, FAM110A, TMEM129, GAA, GABRE, HPDL, SCAND3, MGST3, FUNDC1, FRZB, DRC8, BMP4, CTCF, ARRDC2, MECP2, SULF2, NDUFB4, CCDC120, AAR2, ZDHHC14, NUBP1, NAIF1, XPO6, MICALL2, NEURL3, TFAP2A, EIF5B, ZCCHC8, ITPKC, RASGRF2, ING5, CLOCK, DACT1, TECTA, LDLRAD2, SDHAF1, ADM2, DCHS1, RNF113A, SLC2A9, TAOK2, C22orf23, SEMA4C, MTMR7, DCST2, MIDEAS, PHLDA1, CEBPA, TNS3, ZNF317, LYSMD3, IFIH1, RNF24, PPIF, CXXC5, MASP2, HMGCL, ATP6V0A2, PML, ZSCAN12, CUTC, DNMT3A, ING4, MRFAP1L1, NSUN6, ASH1L, RBM39, KLHDC3, MELTF, SP3, PCDHB12, NABP1, DDIT4, DLG4, MN1, CSDE1, DAZAP2, NAPB, TRPV1, CTDSP2, KRT8, SFXN3, TCF7L2, WEE1, LOX, HLA-G, STK17B, JDP2, RASGEF1A, RFPL3, NIF3L1, TPM2, PIDD1, STAT2, ZFYVE27, ADAT1, BST1, TBX19, C1orf116, C9orf72, DAB2, ZNF248, BMF, IFIT5, HNRNPA1L2, SMAD6, SPTBN1, SIN3A, PSKH1, NEIL1, GPATCH2L, CCP110, CENATAC, LARGE1, BOP1, UBA7, ELF3, SLC7A5, DGKD, FGFR1OP2, MIS18BP1, CILK1, ZNF251, UBC, UBAP1L, AIFM2, THG1L, SNAPIN, C2orf66, HSPA2, IPMK, LINC02798, PLXNA2, CCDC14, SRSF10, USP49, GAS1, ITFG1, ANXA2R, CSTF3, BRPF3, YARS1, LRRN2, PEX5L, MIB2, FNDC3B, KIAA1614, SYNCRIP, MYCN, PIEZO1, EML6, HEG1, THOC6, CNOT7, SETBP1, MYBL1, ESRP1, LAMP1, NUF2, RPS19, PMAIP1, DNAJA1, LEPR, TCERG1, PTGES2, SMG6, MEX3B, PIGC, TET1, HEXIM1, FIGNL2, TSC2, PDCD4, VAV3, ABCC2, SEMA5A, POLDIP3, RAB40AL, MOV10, TXNRD2, H2AZ1, KNSTRN, TMEM175, USP15, CAPN12, TNXB, FBF1, SIN3B, SAMHD1, TPCN1, SNX5, RFXAP, RASL11B, TAF5L, RAD54L, CNBD2, AURKB, GOLPH3L, CCNF, CKS1B, TEX19, ZC3H10, WBP11, MNMIP1, TRIM66, MSI2, ATM, TRPM4, PLEKHB2, DDX59, GOLGA1, RPUSD1, FCHO2, EIF1AD, FBXL18, GPHN, SLC2A3, RNF4, CLEC16A, MEAK7, FOXI3, GPRASP2, KCNJ15, HAUS5, LRRC41, RRBP1, MTOR, EIF1, NFIA, CNOT8, SLC22A17, BLOC1S4, BLTP1, CATSPERE, NCOA4, SPAG7, GOLGA8B, S100A14, MYH3, MED12L, MRTFA, NKTR, DDIT3, INTS11, DDA1, CCDC17, LDLRAD4, WNK4, PCSK7, GRK3, ASB16, NEB, HCFC1, FRYL, CHTF18, SLC7A8, WNK1, RPL27A, TLX3, ANGPTL2, UBR3, PLAC8L1, CARS2, SMG9, SCAP, MAFF, IFITM3, DORIP1, DPCD, NEK8, IMP4, HAND1, GPAA1, ZNF692, DHX40, RGL1, GMEB2, SPG7, IFIT3, TCEAL4, GRHL1, FRMD4A, UBA2, SIDT2, GRAMD2A, DLX3, PIAS1, SMYD4, HNRNPA1L3, DMPK, SPSB2, SLC15A2, DDX39B, CFAP53, SERINC2, SELPLG, TSPAN5, OGFOD3, INTS6, TAF6L, FLRT1, ATR, PHYH, DIP2C, PLEKHO1, SKA2, CRACR2B, ZC3HAV1, NEDD9, CTH, GATA3, NCOA2, THUMPD1, TRMO, SFT2D3, RUMY4, CLEC2D, ARHGAP19, HIP1R, KIF26B, MAF1, DMWD, TOP6BL, SMC3, CHTOP, MCC, SLC5A12, PALM3, ARSK, UTP18, GP1BA, CTDSP1, GINS4, GRIN3B, SPRY1, SLC29A2, SPTBN5, LY6G5B, VPS13A, ANXA4, NDC1, GNAQ, PPP1R3B, RPS3, DOLPP1, RBBP8NL, NDC80, RIPK4, PNRC2, ACVR1C, LMO4, MGAT4B, USP18, SRGAP3, KCNE3, MRPS25, DNASE1L2, NCLN, NCAPD2, MAD2L1, PARD6G, POLR3B, RABL2B, RSAD2, STX16, PANK2, EPB41L4A, RELA, PELO, ADNP2, ARHGAP8, CCDC142, RAP2B, KDM6B, SPIN1, SCAI, CSF1R, DHX58, NUP214, ZNF212, HYI, PARP14, PACS1, RHOF, NUP35, AMD1, SQLE, THSD1, RASGRP2, THRA, PYROXD2, DDN, PSPN, FST, TSKU, NINL, TDRD7, TIMM23B, H4C15, RPS6, TFG, RNF26, SCAF8, PHC2, FOXD4L6, EXD2, NUPR1, HHIP, TAF1C, DMAC1, LHFPL2, STX3, ZNF48, RGPD2, RPL32, RRM2, ANGEL2, MTUS1, SLC7A1, CFL2, COL27A1, KIF3B, ANKRD24, PUM1, CDC7, PEAK1, HNRNPR, RIMKLB, RPS4X, DLC1, DNAI4, ENTPD4, ADAM11, KCNC3, MYO9B, LOC102724560, CPT1A, GOLPH3, TMEM181, KLC1, SLC25A25, GDF6, DDX6, CD160, RUMY1, QTRT1, TCFL5, SLPI, ITGB4, UBAP1, TRAPPC12, ZNF551, BOD1, DOCK1, ZNF33B, TMEM45A, SMAD7, TPX2, PPP1R12B, TEKT2, HIC1, GSTP1, RPUSD4, ZNF202, TMBIM1, TSN, SH3GLB1, CDT1, DNAI3, LETMD1, VPS13D, EIF4EBP1, CAPN15, TMDD1, E2F6, LOC102724428, PTP4A1, NPW, IQCB1, COLEC11, YEATS4, ZSCAN26, ING1, EIF2A, GRB7, DEPDC1, ZNFX1, CHST7, STK16, FBXO5, SUV39H1, MAPK12, ZNF318, SFI1, MAST4, RAD21, NUP188, CRY2, HNRNPL, AKAP13, BCOR, CKS2, NPLOC4, FAM193A, CHD9, VPS13B, ZNF133, SH3BP5, RILPL1, ISG15, ATG12, SYNGAP1, PRRT3, HACD4, MEX3C, PROX2, ZNF146, TGIF2, MUC3A, SZRD1, MET, C3orf62, CAPN2, PHACTR1, CPSF1, CYP26B1, JRK, HSPA13, FAM227A, PSD4, TOPORS, LMBRD1, RABGEF1, IRF7, TOMM20, PTCD3, PABPC4, RBM22, CCNI, POLE, ARF6, SUOX, ANP32E, RBM33, LBR, PAQR6, ATE1, TSPEAR, ANKH, ARHGAP26, CTTN, ZNF331, IDNK, ZFP1, KLHDC10, MED1, DBF4, PPP1R15B, PRDM2, C8orf58, DENND2A, CHN1, NMT1, IGSF1, EHMT1, RFX1, MARF1, INO80, TCIRG1, FOLR1, MSANTD1, PPP1CC, NLGN3, NEURL4, UBR1, SMARCA1, HNRNPA1, ERRFI1, AMIGO2, RIGI, TAP2, DUSP12, WWTR1, SLC3A2, RPL30, POGLUT3, CCNG2, ASAP1, CNOT12, KCNE4, ELMO1, RAB42, IRF6, SMPD1, SLC19A3, SHISA5, ABHD3, RERE, NAV2, CEBPD, RAB11B, CCNL2, EIF4A2, TMEM191C, NUCLEOLIN, OPN3, FNBP4, SLC4A5, PEG3, SGSH, AVIL, SH3TC1, KLHL24, DHX15, PNPT1, PHYKPL, CTDNEP1, CLEC3A, TONSL, HNRNPA0, NDOR1, AP5B1, E2F2, SUGP1, QTMAN, DMXL2, USP1, ATAD3A, GPR25, GTF2IRD2B, CARS1, CLEC7A, JMJD1C, PMM1, CARD14, ZNF106, KNTC1, MCRS1, RNF41, CMTM3, ELOVL7, KLF3, PFKFB2, PIK3C2A, TTYH1, LARS1, PPFIBP2, MARCKS, PDE4D, RPL13, EPPK1, CLDN9, TNRC18, TRIM73, FBLN2, TAF1B, BEST1, ZBTB33, KMO, GNG13, ZNF282, PRSS22, RPP38, DMTF1, WBP4, MON2, C2CD3, HBP1, C17orf107, TCEAL1, ID1, AZIN1, UGGT2, TMEM263, PIK3IP1, INTS7, ETS2, GFI1, CDHR5, SLC35D2, MGAT5, PATZ1, CDK7, FHIP1B, UBOX5, PARP6, SRSF1, WIPF2, OBSCN, APC, LIMD1, CDC20, CHPT1, KLHL29, ARHGAP17, APBB1IP, WDR31, HNRNPA2B1, RACGAP1, NPIPA6, SF3B3, ERVV-1, DESI1, XPNPEP3, TP53AIP1, NBR1, PNRC1, RABL6, DMXL1, CENPT, LCAT, TIGAR, AGAP9, PLEKHA3, CNOT6L, HNRNPU, ZNF707, ZSCAN2, MYH7B, SLC34A3, ZNF83, ZNF425, ZNF345, PSMC3IP, TCAF1, RHOBTB2, MAGEF1, MAT2B, HNRNPH3, GMEB1, LETM1, ATP13A1, AP4E1, COIL, ENTPD5, TOP2A, ZFP62, COLQ, ZNF492, KAT2A, RCC2, MYADM, SMPDL3A, SLC67A1, DOC2A, NXPH3, ARHGEF39, CHFR, TRIB1, CD81, GBP1, BNIP3L, TCEAL3, LMF2, EPN3, ZFP36L1, IL18BP, TNIP1, FGF7, LIN52, PAXBP1, SH3BP2, PLCG2, KMT2B, HHATL, SH2D5, RAPSN, GSE1, LENG1, KIF11, ATP11A, DIP2A, SUGP2, UBE2O, TOMM40L, WNT2B, SENP5, ALDH8A1, LASP1NB, TMPO, TAF13, DNAJB1, IFIT2, DAPP1, PRSS16, MEIS1, SETD5, RABIF, HYDIN, KLF6, ANGEL1, TCEAL8, ZFX, SLC2A13, MKRN3, CCDC13, SOCS2, IQCN, TCEAL9, ARID3A, RGL4, INPP1, LAMA5, RPS27, H6PD, ARHGAP11A, SLC1A5, MACIR, PLIN2, AXIN2, VPS13C, ARHGAP35, MAMDC4, CWC22, RPS5, SPIN3, PHPT1, RBM7, UBE2G2, FHOD1, BFAR, GOLGA2, RPS20, ERCC2, PTK2B, PTCH1, POTEE, RAD54L2, QPRT, CTNNB1, VAMP1, OGDH, H1-0, SHROOM1, DEPP1, KCNS1, ZNF263, MATR3, DTX4, AKT1S1, CRELD2, YDJC, SIRT5, CLEC18B, SLC25A34, ARL4C, RHOB, PRICKLE1, RNF10, HECTD4, ADAMTSL4, TTPAL, TINF2, ATF7IP, RPS7, RHBDD2, TRIM25, VLDLR, ACTMAP, CARMIL1, AMN, SYS1, PI4KA, ARRDC1, TRIM6, BCL10, MAB21L4, FOXO1, TTC7A, WWC1, SNX19, HACL1, EIF1B, GPR78, KIF13B, NAAA, PLPP3, RNF213, ZNF205, LSM11, MAZ, XYLT1, MIEF1, MAPK8IP3, CKMT2, YTHDF2, B3GNT5, RAB11FIP5, KRT19, SNTB2, P2RX2, TECPR2, MCL1, MDM4, ZCCHC3, LRP5, CDC42EP1, EPOP, MYOD1, SRRT, RPS18, ASCC3, DUS1L, TMTC2, HIVEP2, PTPRM, TAF12, ATG9A, AGAP4, FRMD8, SOX4, ZNF45, STRIP2, FAM217B, CWC25, ZNF580, EXTL2, KLHL31, SLC6A13, MBNL3, MAPK13, HERPUD1, ITPR1, IFIT1, LRP8, VTCN1, SHMT2, CMPK2, KMT5B, NRP2, PM20D2, STC1, ATXN7L3B, RASAL2, CALCOCO2, NADK, WNK2, ETAA1, WDR27, MYOZ1, HEY1, EEF1B2, RXRB, PDCD2, FADD, FUT1, PARPBP, D2HGDH, CREBZF, DDX60, FAM193B, NLRP7, TBC1D8, TIMM13, GON4L, TARBP1, BAHD1, HTT, RXRA, VEGFA, SURF1, GARS1, MRGBP, NFKBIZ, DPPA3, H2BC11, CDKN1B, SKIC3, KRCC1, NUSAP1, RUMY3, NFIL3, OSTM1, NR1I3, AFG1L, WDR82, ZNF771, ABCF1, CSNK1G1, RPL11, DEK, SAP130, HNRNPH1, FAM229A, ZNF532, NONO, NEK2, EMP2, ZNF114, CDK1, SACK1D, CD274, CLSPN, CSPG5, CEP120, SP1, BIRC5, RABL2A, ARFGAP1, NPIPB13, PMS2, EPAS1, NPIPB12, TTC13, TEP1, PCNX3, BPHL, CABIN1, NUFIP2, KCNN4, GPRASP3, TUBGCP5, CTC1, PDE5A, BTG1, DNMT3B, NFAT5, GOLGA8Q, TAOK1, EIF2AK2, ZNHIT1, DYNC1H1, MAST2, HNRNPA3, TFAP2C, ATF2, MARS1, EARS2, DNAH10, NFIC, INPP4A, ZNF395, PBDC1, SNX10, ALX1, RPL9, HNRNPDL, ZC3H12D, RETREG2, SNRPA, SLC38A1, TXNRD1, RBBP6, IGSF10, PKD2, TMEM53, EFCAB13, CHMP1B, PDE4DIP, GPR146, PACS2, PRMT2IP, JADE2, CENPA, ANXA8L1, PDHB, ATP6V1B1, OAS2, PNPLA8, UBALD2, COQ7, POLQ, LRRC37A3, MRFAP1L2, YPEL3, EP300, PLXNA3, SLC29A4, CBS, CDC14B, RBM12, ACHE, BBS10, HMGXB4, PRKCA, H4C8, AGAP1, IFITM1, CENPF, CITED2, NCOA5, ADAMTS13, MTG1, DRC1, ADM, CREBL2, ZNF385A, LTB4R, STIL, PPM1A, WDR37, PARD3, PAIP1, BANP, C21orf58, PUM2, FASTK, MAP2K7, MATN4, ADGRL3, EZR, RFX3, PCBP1, SLC6A9, KBTBD2, ZNF33A, CCNB1, IL3RA, SLC15A3, PRMT7, MYO1D, DDX60L, TXLNA, KAT5, UBL4A, DYRK4, PKD1L3, PLCB3, XAF1, CABYR, GRK6, DPP7, LDHA, ZNF750, CCL5, PLPP7, LETM2, IRF2BPL, AGO3, MCM9, ARMCX3, FOXD4L1, HNRNPK, GPX8, WAC, MYO15B, SLC12A4, CAMTA2, FAM120B, CSRNP2, ZNF813, DGKQ, HK1, PXDC1, SLC27A4, SPON1, LTB4R2, INCENP, RTL10, NIM1K, PKDREJ, NEU1, TRAP1, AHDC1, ZNF730, BCL2L2, TMEM236, SCG5, CUL7, TUBA1C, TBX3, DLX5, ACADVL, HERC6, CCNB2, DOCK5, ADPRHL1, CPZ, MCM7, GALNT10, CENPV, BRICD5, PTPRG, ZNF322, BAMBI, N4BP2L1, TOMM34, FZD5, ZNF814, TSSK3, PDK1, MAP3K5, IRX3, MTHFR, SAP30L, SLC9A5, LYST, ZNF606, SYNE2, UVSSA, HAUS8, FBXO10, BHLHE40, MED15, ESR2, CEP170B, REC8, ELF2, DCAF7, NKAPD1, ICMT, SMIM14, CDC42EP4, SS18L1, DNAJA2, ZNF8, ZNF721, AFF4, NR2F2, KIAA0513, SIK1, GGA3, LGR5, REV3L, PAFAH1B2, HMGB2, DCTN4, TRIM32, PLCG1, B3GNT2, CA14, RSL24D1, RNF207, G2E3, MRFAP1, DOT1L, PSAT1, AFG2B, RTN2, SLC2A1, DMAP1, SH2B2, CPLANE1, ERVH48-1, LDB1, EPS8L2, JKAMP, RAB20, KLF13, FBXL17, RNF220, TRIB3, SMAGP, FNIP2, CCDC102A, TAF2, DENND4B, FOXD4L3, TSNAXIP1, DDX31, USP22, APOA1, HNRNPD, TOM1L2, PROCA1, SPOCK2, PBX2, ACAP3, ATXN7L1, NBEAL2, ABTB1, MAP2K2, NPIPA5, HES4, ZNF217, ZBTB26, HERC5, PRPF38B, ARLN, CTSK, PKD1, LHFPL6, FIZ1, TTK, ZNF165, LGALS9, MRPS18B, PHF13, IRX2, TFEB, SIK3, SLC25A18, SLC4A7, ADAP2, MGA, LARP4, FRAT2, INTS15, GFOD2, PSRC1, GRIP1, ACACA, GADD45A, NUCKS1, RC3H1, ANKFY1, FBXL2, RALGAPA2, MPHOSPH8, COX20, SERINC3, SLC12A3, CSRP2, PASK, MBTD1, OTX2, DOK4, PGAM2, UBAP2, NCBP3, RNF216, LRIG1, SNX14, NOXO1, PEX1, MID1IP1, CRKL, TLE1, GOLT1A, ZNF185, CACNA1I, TOR1AIP2, DGAT1, KANK4, VASN, MTA1, NOCT, DZIP3, CSTF1, NR1H2, CDC42BPB, IFNL1, DNASE1, RBMXL1, CFP, SNX29, VPS37C, ARMCX5, TRIM74, RIPK1, NPIPA7, RBM23, DENND1A, UBE2H, CERS5, NPIPA8, APEX1, CENPC, BBC3, A4GALT, CCS, ZNF787, SART3, TAPBPL, RPL28, MEX3A, AMMECR1, COL5A1, GPR108, CRY1, CEL, SDHAF4, UVRAG, RTL6, CCDC51, PEF1, ZIC2, INTS1, KLC3, NECTIN4, ASNS, KDM4C, PPP1R15A, STAT1, SRSF4, ZNF71, TRIM71, C1orf162, TNFAIP8, SIPA1L3, STPG4, LIMS2, KLF15, BTAF1, YBX1, GGT7, POLH, TRAPPC5, FBXL7, AOC3, KDM4D, OAS3, DLG3, RETSAT, RPL37, RNASEH2C, LTBP4, SMIM5, RPLP2, AKAP17A, GATA2, SH2B1, PLXDC1, SNORC, GTF2A1, ZC3H12C, PYGM, ADRA2A, HCFC1R1, TLCD2, GARIN1A, TAF3, PRR5, TVP23A, MAP4K5, C1GALT1, MORF4L2, SOX12, HNF4G, SMNDC1, GNL3, GSDME, CAMSAP1, BCL9L, CCDC28B, ZNF207, NFKBIL1, ZNF628, MED11, KDM3A, SLC52A2, TCP11L1, NCOA3, UBE3B, SPOP, TNFRSF1A, RPS16, B4GALT3, TMEM38B, BNC2, COL4A5, ITIH2, GINS1, SP110, ANAPC5, TMC1, FOXM1, NPIPB5, FOXO6, EFNA1, SLC7A11, TP63, CCDC174, SMARCD1, FTH1, FANCA, TRPV6, USP6, C1orf216, DCUN1D5, ZNF559, RNF19B, SMTNL2, RALGAPA1, KLHL9, ZDHHC12, SLC19A2, WDR62, TNFRSF13C, SLC13A3, IL11RA, SGPP2, IRF1, DCAF4L1, CD55, SESN2, LEO1, PLEKHH1, APOL1, NPIPB6, AGRN, PPFIA3, TAF7, FOXO4, KCTD15, SLC35H1, CDH24, VPS9D1, EHBP1, TUBGCP6, ALAS1, CLEC20A, ADCK5, NASP, MORF4L1, IMP3, BRIP1, CDC25C, PDLIM7, UCKL1, MYL11, RAP1GAP2, ELF4, MYC, SHLD3, PPP1R3D, ZFP36L2, TSPAN4, IGF2BP1, AXIN1, HMGN4, EMSY, TLCD1, KLHL11, ZKSCAN1, STON1, EVL, SYNPO, SCD, AGAP6, RTL8A, MROH1, TIMM44, NT5DC1, CLDN4, CCDC12, DRP2, BUB1B, PRSS8, C20orf204, TMEM191B, NRBP2, ADCY5, CKAP2L, EWSR1, TMEM18, GM2A, NYNRIN, ERMARD, NDUFA1, PKN1, STARD8, TRAF4, DNAJB4, BCAT1, ZNF740, CLEC18C, SPATA32, PHKG1, VPS53, BMP2, SLC5A10, LIN7B, ZBTB24, AHCTF1, LMNTD2, PCDHB5, FHL2, ANKRD10, CALML6, HERC2, MAPK8IP2, SRSF8, ZFR, MSL2, PRKAR2B, DCLRE1B, RRAGA, TMCC3, MCCC2, ARR3, TMEM272, PLAU, GAK, ABITRAM, CSNK2A2, ACTG1, WTAP, IBA57, DSP, SMIM7, SRI, ZBED1, IRX4, CAT, TMEM259, ASB8, TENM3, CDCA4, B4GALT1, PDCL, SAMD9, IST1, SLC38A10, RPS12, PNMA1, DNAJB12, EPRS1, KAT14, SLC9A8, XPOT, CREBRF, RAB40B, PPP1R9B, ALKBH5, PAPSS2, TWIST1, KLHL28, DAPK1, CAB39L, SPPL2B, SAYSD1, ATAD3B, KMT5C, KLF5, SAP30, RCBTB1, MSX2, MFSD11, TIMM9, HIPK1, GRIPAP1, RUFY3, LAMP3, ACKR2, PDZK1, TFAP4, DLX6, DRD4, PLEKHA2, ST3GAL3, HEATR5A, GLCCI1, SYCP2, IRF9, CRYGS, OXSM, PARP10, SMC4, RNF44, DTX3L, RBM6, STK36, RUSC2, PLXNB1, PABPC1L, ADNP, SBF1, ARAF, AKR7A3, SLC16A4, SYNM, MEGF8, GNE, TEAD3, SYNJ1, TIAM2, ITSN1, UNK, PLSCR1, PCDH17, KLHDC4, CCDC92, SMAD9, GJC1, RGS5, VWCE, NPIPB4, UBE2L6, YJU2, SERPINI1, TELO2, HELZ2, TWNK, FUT8, IFFO1, MTHFSD, GTSE1, PBXIP1, DNASE1L1, AEBP2, GDF15, RC3H2, TNFSF10, CEND1, SPAG9, PIGG, SF3A1, ADHFE1, DIAPH3, UNC79, ATP2A1, NNAT, RANBP10, PHGDH, MYO19, SAP30BP, PLCE1, REPIN1, LIME1, PCDHGC4, HYLS1, SIAH2, PLK4, EPHX1, RHOT2, PWWP2B, NISCH, NLRP12, FBXO48, SEMA4D, KIF2C, NRDC, RANBP17, PUS10, ZBTB10, TRMT61B, RGL3, KCND1, DNAJA4, SYNE3, SLC2A14, HMGB3, RNF123, H1-10, QRICH2, FANCF, CLCN7, TEX29, ZFYVE26, RBBP8, VCL, CDV3, TRIM59, BIN2, ARHGAP31, SERTAD2, ARHGAP18, SLC22A14, UBR4, COQ8A, IRF2BP2, NOP16, FUBP1, CLASP2, CUX1, SPIDR, IFI6, PNPLA2, TARS1, CFAP44, PARP9, MCM3, NCAPH, RPS21, B3GAT3, RBMX, ISG20, GADD45G, ZMIZ1, PTTG1, ZNF410, RPL18, ARHGEF17, TPT1, NFYA, TRIM27, CAMLG, ZNF28, ABCC1, IKBKG, MXD4, TAF1D, GPC1, STAG2, ITGA9, IER5, ELOVL1, GGACT, MED8, SHISA4, NADSYN1, AURKA, SINHCAF, BIRC6, ZBTB34, SH3D19, RAB14, ZMYND8, TRIM26, PHRF1, KSR2, DNAAF9, NAA35, AARS1, RFT1, VCX3B, ANKDD1B, FBLL1, G3BP1, SLC25A38, PTCH2, BSCL2, SLC22A1, URM1, NHSL1, APOLD1, SPRING1, MAT2A, L3MBTL1, CATSPERG, RPS13, CASS4, RICTOR, ANXA8, NBPF4, CFAP43, ITGA1, PPP4R3A, CORIN, IVD, EDA2R, FBN1, ZNF414, CPT2, TMPRSS5, AKNA, APBB2, EGR1, FDXR, USP34, MIDN, SLC16A8, ORAI2, PTBP1, FASTKD5, CACNA1C, MOB3A, CLEC18A, CDK17, LPCAT4, FAM151B, TIFA, LRRC8C, HSPA9, UBXN11, RASA2, NBPF6, ACTN4, SDCCAG8, PGGHG, AKAP8L, TJP3, BRD2, MSTN, DNMT3L, SWAP70, FBXW7, UCN, ZC3H6, BCL9, CTTNBP2, KCNH5, PCGF1, PSME4, IFI27, DCAF16, MRPL54, NGDN, EEFSEC, PAX9, PDS5A, PLPP5, PNCK, ST8SIA5, GPR143, MFSD12, TTLL3, SYTL2, CDK5R1, ALOX12, CCDC77, SLC17A8, ZNF689, NBPF3, ULBP1, MACF1, MSTO1, SPMIP8, CUL4B, MORC2, SARS1, UBE2R2, FOXO3, SRRD, RPL12, R3HCC1L, EIF4A1, NPIPA9, DISC1, CLPTM1L, SEMA3A, CMTR2, GJB7, HGS, RPS29, CCDC57, PDZD2, DBP, NFKBIA, ZNF738, XBP1, PXK, PPP2R3B, EGLN3, CPOX, GPCPD1, LRRC14, CCSAP, PLEKHF1, TRIQK, NFKBID, CENPL, PHF23, GET4, HNRNPUL1, SPRN, ELP4, TGIF1, PLK2, MED7, ATG4B, PRC1, AP1B1, HMG20A, TRPM7, FLNA, KMT2A, INSIG2, ZNF91, GOLGA8R, GCNA, RAB38, WNT6, LGALS3BP, FOS, ZAR1L, DRC2, WHRN, ATP9A, PARP12, SIM2, RCC1, ZYG11B, TYK2, CLSTN3, TRIM45, RSRC2, LAT2, RNF166, NXF1, RAPGEFL1, TMEM50B, SLC25A22, SAPCD2, RAB17, PHLDA3, KIFC2, TUFT1, JADE1, ZNF235, PLK1, TET3, SYNE4, SEC31B, EBAG9
